Paper: PMC4069131
Source: Rummagene, which extracts columns of genes from supplementary tables. Genes are given as human symbols even where the study used another organism, and not in the table's order.

Column: ijn-9-2943.nxml--Formulas
Caption: as the dependent variables. The composition of the prepared nanosuspensions formulas is shown in **Table 2**  Experimental runs, independent variables, and measured responses of full factorial design for nanosuspension formulasF1F2F3F4F5F6F7F8F9F10F11F12
Genes (10): ATP5PF F2 F11 F12 F5 F8 F3 F10 F9 F7
